Paper: PMC6917696 (part 1 of 2)
Gene lists read by software from the paper's tables and supplementary files (Rummagene). Names were converted to human gene symbols, whatever the organism studied; row order is not kept.

Column: 41467_2019_12917_MOESM8_ESM.xlsx-hCOR_non_overlap-Unnamed_0; 41467_2019_12917_MOESM8_ESM.xlsx-hCOR_non_overlap-gene_short_name
Caption: rod cells were identified (mouse cone-over-rod list, referred to as mCOR list, Supplementary Data **6**)  Supplementary Data 6
Genes (182): SGCD, DNAAF9, EMB, MED7, ZNF83, B3GNT5, ACTN1, MATCAP2, MTX3, SNX29, SEC14L5, TIGAR, ASB14, EGFLAM, CC2D2A, RAB41, TTC14, MIER1, ANKRD33B, DNAH7, LRBA, TUSC3, NPTX1, SCN2A, RUFY3, KATNIP, RAB17, NOS1AP, PRXL2A, ZNF708, RORA, SLC44A1, LBH, GPATCH1, RD3, AASS, PPP4R4, GUCA1B, CHRNA3, MACF1, GUCA1C, LRCH1, SEMA6D, ZNF652, KIF2A, FSD1L, VLDLR, ANKRD27, DPYSL3, EPB41L1, AFF1, MSRA, RBM41, CFAP43, ARGLU1, CEP164, EFHC1, ETFDH, GNAI3, PRICKLE2, RGS20, RPGRIP1, PUM3, NBEA, MECP2, MCF2L, RAPGEF4, SENP5, KANSL1L, COL4A4, ZNF516, AAK1, STRADB, CCDC82, CALU, GRB10, ANTXR2, SRRM4, FRMD3, DDHD1, PIGS, USP34, PLAAT1, AP1S3, RNF213, ACSL1, SNX18, ATP11A, PKD2, CSRNP3, PPARGC1A, KIAA0825, LRATD2, MYL4, FRMPD2, FMN2, LRRIQ1, FLNB, RBM5, B3GALNT2, SATB1, SLC25A36, CEP57, NEDD4L, MPP4, MAN1C1, DENND11, SIK3, PFKFB3, DCP2, USP9Y, RABL3, ELMO1, SCN3A, MCF2, CCDC50, DDX10, MPPED2, ABL2, SORL1, MLXIP, CEP104, RAX, AMPD2, COTL1, GRK7, RIMS2, FRY, MFAP3L, KCNB2, RNF144A, GSE1, STK35, AK3, MAP2, PRTG, TULP4, DARS1, AQR, RAI14, KCNH6, AKAP9, MYO1D, LIPG, VPS13C, UBE2Q2, MATN2, RHOBTB1, EYS, HIF1A, AHI1, TAPT1, FRMD4B, UBA6, XPO4, PEX5L, CCSER1, PDE8B, SLC24A4, VCL, KDM4C, PDC, GOLGA8B, ITPR2, MAPKBP1, ECHDC2, DNAJC28, SAMD12, COL4A3, ADGRV1, DZIP3, FBXO31, KCNV2, PWWP2A, PTAR1, PRELID2, ATXN7, PROM1, HEG1, IKBKB, BACE1, OGT

Column: 41467_2019_12917_MOESM8_ESM.xlsx-mCOR_non_overlap-Unnamed_0; 41467_2019_12917_MOESM8_ESM.xlsx-mCOR_non_overlap-gene_short_name
Caption: rod cells were identified (mouse cone-over-rod list, referred to as mCOR list, Supplementary Data **6**)  Supplementary Data 6
Genes (213): PPP2R1A, TOMM20, HSPB6, PDIA6, SLC25A4, APBB1, SV2B, CHGA, NDUFC2-KCTD14, UQCC2, GCKR, WWC1, AP3B2, TRAPPC2L, ACSL3, ECE1, CCDC88A, HK2, GHITM, HSPA5, SCAP, SAR1B, ATP6V1A, SERINC1, ACYP1, EXTL2, C8orf33, C18orf32, PCDHA2, COPZ1, PGC, RAB18, TPI1, ACTR2, DGKD, AGAP5, NDFIP1, ITM2B, BEX1, PAICS, RER1, MDH1, NRCAM, TXN, SLC8A3, ME1, RAB3A, GOLIM4, YWHAQ, SCG3, OPN1SW, CLU, PIGP, PDHA1, APLP2, GABARAPL1, GNGT2, DIXDC1, CALM1, PYGM, CLTB, ATP6AP1, LEPROTL1, MGST3, FKBP3, DRG1, HSPH1, IDH3A, CDS2, CISD1, SHISA4, NDN, PGRMC1, CROT, CCKBR, RHEB, PHYH, GOT1, RNF187, PSIP1, ATXN10, HSD17B12, AKAP11, UBE2E1, FZD10, MXRA7, FKBP4, CKB, ACBD6, RNF14, TMSB10, GNAS, TAFA3, FMN1, OLFM1, KRT18, DYNLT3, ODR4, RAB3IP, YWHAB, HMGN3, FKBP2, CANX, CKMT1B, NDUFAF5, PDE6D, EMC2, PLEKHB2, MAPK6, GRSF1, MAP4, PPA1, RHBDD2, QSOX1, TTC3, CFLAR, MRPL17, ENPP5, BCAP31, IDH3G, SV2A, DNAJC12, DDTL, COA3, ACLY, JAM3, PSAP, GUCA1A, ADRB1, CBX5, MACROH2A1, NEGR1, TMX2, H2AC25, GDAP1, CTSB, ATP2B1, BTG2, HR, OSGEP, CXXC5, YWHAZ, PRNP, HSP90AB1, SMIM13, SLC1A2, GZMM, GABRB3, NAV1, GABARAP, ELOVL2, FAM171B, GNL3L, SPHKAP, GABRG2, HILPDA, UAP1, EMC4, RBP3, ATP6V1B2, KLHDC8A, CHGB, UQCRFS1, VDAC1, SNCB, COX5A, ELOVL6, CASP7, PARVB, TSEN34, EIF3B, ATP6V1F, SMUG1, CCDC25, NME1, ATP6V1D, TTC9C, ATP6V1C1, ADPRH, ATP5IF1, CADM3, C3orf70, NDUFA9, CPLX3, NOP10, MFGE8, ENO2, ATP6AP2, ITM2C, LRTM1, ADH5, HIGD2A, CFL1, TSPAN13, PACSIN1, PSMC1, CAMK2B, GUK1, ATP6V0A1, GNAO1, SLC38A1, EHD4, C14orf39, APLP1, SIX6, SMIM14, ATP6V1E1, ZNF385B, ARLN, KCNE2, CD47, AIG1, FKBP1A

Column: 41467_2019_12917_MOESM10_ESM.xlsx-PR_disease_phenotype-PR_DEG_table; 41467_2019_12917_MOESM4_ESM.xlsx-PR_deg-Unnamed_0; 41467_2019_12917_MOESM4_ESM.xlsx-PR_deg-gene_short_name
Caption: were expressed at a significantly higher level than the average (Fig. 5a, p-value = 1.22e-0**8**)  Supplementary Data 8
Genes (168): ROM1, UFL1, CDHR1, PFKFB2, ZNF326, EVL, HEG1, GGA2, CACNA2D4, RBP3, ARMC9, CASZ1, EPB41L2, GET1, PCDH15, LBH, GRB10, VOPP1, HMGN1, AFF1, TAOK3, FZD3, GNGT1, REEP6, MPP4, SCAPER, TRAK1, SELENOK, RTBDN, RHOT2, EYS, UNC119, INTU, DPYSL3, KCNB1, PCBP4, ARHGEF9, SLC16A1, PRCD, SAG, KCTD7, SLC6A6, PRKAA2, AKAP9, CNGA1, PDE6A, PXN, ABCC5, HERC3, MAP2, MBTPS1, RP1L1, DIP2A, CABP4, SLC1A2, AHI1, HCN1, HK2, DAAM1, IMPG2, NR2E3, NTM, RDH12, RPL11, CLUL1, PDE6H, PROM1, FAIM, ANO2, PTPN13, GNB1, CAMSAP1, ARL4D, AIPL1, PLOD2, SYNE2, ELOVL4, GOLGA3, ABCA7, RIMS2, GPR160, LMOD1, COBLL1, CABP5, AGPAT3, SCAND1, FAM161A, RASSF2, PODXL, RP1, DDB1, PTP4A3, ADGRV1, USH2A, CNKSR2, TLCD5, SLC7A5, PPP3R1, NEUROD1, PPP2R2B, TULP1, KDM5B, PDC, TOB2, TOP2B, ZMYND19, PDK1, LPCAT1, PLEKHB1, ANKRD33B, KCNV2, HNRNPF, UBA3, USP10, SLC4A7, EZH1, CRX, RNF213, ANKRD33, RAX2, ADD1, MAK, AGTPBP1, GUCA1B, PHC3, MEF2C, DYNC2I1, TRIM36, RS1, RDH8, ULK1, CC2D2A, SORBS2, ARR3, PDCD4, NRL, FRYL, UBR2, PRPH2, RGS9, OSBP2, DDC, STARD7, RHO, DMD, BCO2, CNGB1, CATSPER2, SPTBN5, SLC24A1, GNB3, GNAT1, ZNF875, TMEM237, PPEF2, YPEL2, RCVRN, PDE6G, PIK3R1, SCAMP5, ABCA4, TTC39C, GUCA1A, GUCA1C, CPLX4, GUK1, RPGRIP1, PDE6B

Column: 41467_2019_12917_MOESM10_ESM.xlsx-Rod_disease_phenotype-Rod_DEG_table; 41467_2019_12917_MOESM4_ESM.xlsx-rod_deg-Unnamed_0; 41467_2019_12917_MOESM4_ESM.xlsx-rod_deg-gene_short_name
Caption: were expressed at a significantly higher level than the average (Fig. 5a, p-value = 1.22e-0**8**)  Supplementary Data 8
Genes (132): SPTBN5, ABCA4, RHOT2, GGA2, PRPH2, ARHGEF9, GOLGA3, RGS9, LPCAT1, ABCA7, DDC, UNC119, CRX, PTPN13, DMD, TAOK3, CNKSR2, SLC7A5, CASZ1, CDHR1, CPLX4, PDE6B, SYNE2, PDC, BCO2, SAG, CNGB1, PROM1, CAMSAP1, RDH12, SLC24A1, FZD3, RNF213, NTM, KCTD7, NRL, PCDH15, SLC16A1, ANO2, HMGN1, SLC1A2, PLOD2, HK2, NEUROD1, KCNV2, ANKRD33, EYS, ULK1, UBR2, PFKFB2, EPB41L2, SCAPER, HNRNPF, TRAK1, ROM1, TTC39C, REEP6, VOPP1, RP1L1, PHC3, ZMYND19, OSBP2, MAK, USH2A, SLC4A7, TRIM36, DDB1, KDM5B, ADD1, GPR160, CACNA2D4, EZH1, TMED2, PODXL, CABP5, ZNF326, RTBDN, PPEF2, EVL, MPP4, AGPAT3, PIK3R1, PXN, PTP4A3, ARL4D, PDCD4, GNB1, RDH8, YPEL2, FAM161A, GNAT1, GRB10, RAX2, KCNB1, GUCA1B, CNGA1, TMEM237, PDE6G, NR2E3, RCVRN, RS1, GET1, ARMC9, AIPL1, HCN1, PRKAA2, SCAND1, DIP2A, TLCD5, PRCD, TOP2B, MBTPS1, CABP4, RHO, ELOVL4, UBA3, SLC6A6, PDE6A, SELENOK, IMPG2, PPP3R1, AHI1, TUBB4B, GNGT1, GUCA1A, FAIM, RBP3, LMOD1, CLUL1, RP1, PPP2R2B, RASSF2

Column: 41467_2019_12917_MOESM10_ESM.xlsx-Cone_disease_phenotype-Cone_DEG_table; 41467_2019_12917_MOESM4_ESM.xlsx-cone_deg-Unnamed_0; 41467_2019_12917_MOESM4_ESM.xlsx-cone_deg-gene_short_name
Caption: were expressed at a significantly higher level than the average (Fig. 5a, p-value = 1.22e-0**8**)  Supplementary Data 8
Genes (241): NCBP1, NBEA, GNAT2, MPP4, CAMSAP1, KPNA3, PDE6H, ATXN7, IKBKB, ABL2, CRB1, B3GNT5, PRTG, CNGB3, RBM41, KDM4C, RAB41, EGFLAM, FHOD3, MTX3, RAPGEF4, NPTX1, SLC66A2, USP34, RPGR, ZNF875, ATXN1, HERC3, CHRNA3, KATNIP, RBM5, FAM120A, PYGB, DARS1, ECT2, PLEKHB1, USP9Y, WSB1, SNX29, ARR3, DNAAF9, ATP11A, GOLGA4, SRRM4, PTAR1, RIMKLA, CACNA2D4, GSE1, KCNV2, RAB17, TULP4, ZBTB44, PRXL2A, TRAK1, DNAH7, ANKRD33B, KIAA0825, WWC1, GLCCI1, MLXIP, CYTH1, MACF1, STK35, PDE6C, SEMA6D, DPYSL3, LRBA, VWA8, LIPG, KIF2A, COL4A4, PUM3, PRELID2, MCF2L, CC2D2A, ITPR2, SCAI, PCDH15, ARIH1, ITPRID2, COL4A3, CCDC82, CABP4, EYS, TAPT1, ANKRD36, CACNB2, RIMS2, RUFY3, SLC24A4, HEG1, YTHDC2, MFSD11, BACE1, USH2A, PPP4R4, PCBP4, LRRIQ1, ZNF529, SNX18, PLS1, CSPP1, LBH, SLC24A2, XPO4, RD3, SLC12A2, TTC8, RGS20, ADGRV1, RALGAPA1, USP32, ZNF83, AAK1, SLC4A7, PDZD2, MAPKBP1, DST, SATB1, SORL1, VPS13C, STARD7, PADI2, MYO3B, LDLRAD4, COTL1, RABL3, TLCD5, HIF1A, PLA2G5, CASZ1, LIMA1, THRB, AHI1, GPATCH1, RAI14, IQGAP2, DIMT1, VPS37A, MAP2, NEDD4L, INTU, SMAD2, ZNF609, COBLL1, SCN3A, EFHC1, NLK, SLC7A2, DAAM1, ECHDC2, LRRC39, MRPS25, SLC44A1, SLC25A36, GRB10, RORA, UBE2Q2, UBR4, OPN1LW, FRMD4B, MAP6, PIGS, CEP164, CCSER1, DZIP3, LMOD1, PWWP2A, PXN, DCP2, AFF1, CATSPER2, MEF2C, FSD1L, ACTN1, RNF144A, TAF9B, ANKRD33, SCN2A, MATN2, TNRC6C, PDE4D, VCL, MYL4, TLCD2, RPGRIP1, GNB3, GUK1, AMPD2, MECP2, SLC6A6, MPPED2, WDR47, CDHR1, WLS, ADCY1, SIK3, PROM1, MYO9B, DDHD1, GUCA1A, KCNB2, RCBTB1, STRADB, SFMBT2, TP53BP2, WDR26, ARMC9, PPP3CC, GUCA1C, ETFDH, EPB41, KANSL1L, RHOBTB1, GOLGA8B, RNF213, PFKFB3, ABCC5, GUCA1B, MIER1, GNGT2, PDC, PDK1, RS1, MYLK, CEP104, TRIM33, CCDC146, PEX5L, ELMO1, GRK7, MSRA, ARGLU1, BCO2, MAK, FZD3, TMEM244, EMB, AKAP9, MEGF9, ATM

Column: 41467_2019_12917_MOESM10_ESM.xlsx-MG_disease_phenotype-MG_DEG_table; 41467_2019_12917_MOESM4_ESM.xlsx-MG_deg-Unnamed_0; 41467_2019_12917_MOESM4_ESM.xlsx-MG_deg-gene_short_name
Caption: were expressed at a significantly higher level than the average (Fig. 5a, p-value = 1.22e-0**8**)  Supplementary Data 8
Genes (144): HKDC1, DDIT4, ZFAND5, ASPH, ZFP36L1, HLA-E, SYT11, HIF3A, SOX4, NCAM1, DCLK1, RASD1, FABP7, C9orf72, WIF1, CLGN, GLUL, FGF9, MSANTD4, FOS, GPR37, EGF, RLBP1, TRH, SLC2A1, TF, GPM6B, CD9, ID3, CNN3, ERBIN, COL24A1, UACA, NFIA, NIN, RARRES2, SLC1A3, RGS16, TRDN, CRYAA, CP, SULF1, PTPRZ1, NTRK2, ZNF395, ADD3, SLN, GPX3, RASGRP1, SLC15A4, SPP1, MYO3A, IGFBP5, LAMP2, ANKRD28, HILPDA, SAT1, HES1, AGL, FLT1, TOB1, RDH10, VEGFA, NFIB, KLF9, RDH11, CTNNA2, PCSK2, ATP2B4, GPM6A, PGM2, SLITRK2, CRYAB, ELOVL5, CLU, GOLIM4, ABI3BP, ZBTB20, SIK1, EFEMP1, SYNM, RCN1, IRF2BP2, F3, PRSS35, CRB1, MEGF10, BCL6, TRIB2, ARHGAP21, DACH1, KLHL8, IFITM3, AQP4, SPON1, ARHGAP29, COL4A4, COL4A3, ID2, TUBB2B, CCNL1, DUSP1, GADD45B, ASAH1, BTG2, AOPEP, ARRDC3, LGR4, CTNNB1, MT2A, CEBPD, JUNB, SPOCK1, FRZB, KDR, ARHGAP32, VIM, MT1X, DENND11, SLC2A3, BHLHE40, HLA-A, EPAS1, JUN, KIAA1217, PYGL, LAPTM4A, CHL1, REV3L, GFAP, ZDHHC21, RGR, AFDN, RHOBTB3, CYP4V2, AMD1, RASSF4, ABCA8, STAC2, ITGAV, EDNRB, CA2, CEMIP2, DKK3

Column: 41467_2019_12917_MOESM10_ESM.xlsx-BC_disease_phenotype-BC_DEG_table; 41467_2019_12917_MOESM4_ESM.xlsx-BC_deg-Unnamed_0; 41467_2019_12917_MOESM4_ESM.xlsx-BC_deg-gene_short_name
Caption: were expressed at a significantly higher level than the average (Fig. 5a, p-value = 1.22e-0**8**)  Supplementary Data 8
Genes (99): BID, SERPINI1, KCNMA1, PTPRD, TRNP1, ATP2B1, TRPM1, TTN, NLK, GUCY1B1, LPGAT1, DGKE, GABRA1, SYNGR1, PCP2, NEUROD4, RGS16, FGF12, CNTN4, SLC23A2, GUCY1A1, BCL2L13, IGF1, DOK6, ABCD2, OTX2, EFR3A, GRIA2, ZNF385B, ADGRL2, FSTL5, PLCD4, SLC1A7, CYLD, NRXN3, RUNX1T1, SPARC, ISL1, CPLX3, FMN1, NRCAM, GABRG2, STXBP3, BTBD8, PUM2, ARHGAP21, THSD7A, BCAT1, CADPS, GRM6, NPTN, GNAO1, PER3, H1-0, SYNE1, RSKR, ST18, CAMK2N1, APLP1, CCDC136, CAMK2B, MAP7, CA10, NEBL, SLC4A10, LRTM1, PRKCB, HHATL, SYT4, GRIK1, B4GALT6, OSBPL9, DLG2, ZFHX4, RYR2, ITM2C, SLC38A1, PPP3CA, TMEM215, CHN2, SLC60A1, SCN2A, PLXDC1, APC, HLF, CRY2, SLC24A4, ITGAV, SORL1, PCDH9, CCDC88A, TCF4, VSX2, EDIL3, NETO1, CXCL14, AANAT, PLCB4, TOB1

Column: 41467_2019_12917_MOESM10_ESM.xlsx-AC_disease_phenotype-AC_DEG_table; 41467_2019_12917_MOESM4_ESM.xlsx-AC_deg-Unnamed_0; 41467_2019_12917_MOESM4_ESM.xlsx-AC_deg-gene_short_name
Caption: were expressed at a significantly higher level than the average (Fig. 5a, p-value = 1.22e-0**8**)  Supplementary Data 8
Genes (159): GOLGA8A, IGF1R, CHGA, AMPH, GPR12, DNER, SCD5, RERE, GABRG1, GRIA4, GPM6A, PGRMC1, TFAP2A, TGOLN2, GRIA3, PNMA8A, PAX6, TENM1, NRXN1, NSD2, SQLE, MEIS2, GRIA2, SH3GL2, ATCAY, MPV17, PTPRS, KIF5C, NTRK2, TSPAN7, DPYSL4, HMGCS1, AP2A2, NEDD4L, SEMA6A, SYT1, PPM1K, ELMOD1, IRF2BP2, PLCB4, CAMKV, JPH4, LSAMP, ADGRL3, SLC8A1, NRCAM, MSMO1, SCN3A, PBX1, PDE4D, CRY2, NRXN2, TNRC6A, SV2A, GSTA4, ASAP1, MARK3, PPFIA2, ATP1B1, PGM2L1, MYCBP2, TULP4, PLEKHA6, PKIA, MYT1L, SCG5, NAP1L3, PTPRF, DCLK2, GAD1, REEP1, KLHL5, FAT3, GAD2, ZMIZ1, TRIM9, DHCR24, TJP1, CPLX3, ATP2A2, GABBR2, MVD, CHN1, RUNX1T1, CTSF, LRRC8B, GABRG2, NRXN3, UBE3A, CELF1, CEP126, NRSN1, PGAP1, ATP2B2, PEG3, RUFY2, ATRNL1, RAP1GAP, TFAP2B, COL11A1, STXBP5, SUN1, PRKCB, GPR158, SCN2A, RCN2, PAM, KIDINS220, SRRM4, GABRB2, KCNC1, EPHA7, FRY, PCDH7, ULK3, TMEM178A, DNM3, RBFOX2, TOMM20, DPP6, IDI1, ADGRB3, SYT7, LDLR, PTN, FHL1, PCLO, CARTPT, CACNA1A, SYNPR, SRGAP3, PDS5B, SPOCK3, SCG2, NSD1, NRIP3, SLC6A1, GPRASP1, SYT4, GAS6, AMIGO2, B4GALT6, ZNF493, CELF4, MIA3, HMGCR, ANKS1B, VPS41, HLF, NSG2, FBXW7, KIAA0513, USP22, PAG1, GABBR1, SCN3B, HSPH1, SUGP2, ELAVL3

Column: 41467_2019_12917_MOESM10_ESM.xlsx-HC_disease_phenotype-HC_DEG_table; 41467_2019_12917_MOESM4_ESM.xlsx-HC_deg-Unnamed_0; 41467_2019_12917_MOESM4_ESM.xlsx-HC_deg-gene_short_name
Caption: were expressed at a significantly higher level than the average (Fig. 5a, p-value = 1.22e-0**8**)  Supplementary Data 8
Genes (168): MEGF11, EPHA3, PEG3, YWHAQ, SLC4A5, GPI, DTX1, ONECUT2, RPS6KA2, RAB31, QPCT, TFAP2B, IFNAR1, DLG5, RORB, SEMA6A, SRCIN1, PTPRZ1, FMN2, HIPK2, SEMA6D, RCN2, DOCK4, RBM33, ACSL3, GRK3, VAT1L, KLF13, SLC4A3, DOCK10, MACROH2A1, NF1, TGOLN2, NDRG4, RALGAPA2, TANC1, TJP1, GFRA2, PTN, UTRN, DHX40, ONECUT1, ETFA, PCP4, GRIA3, NDRG1, SUN1, LONRF2, CACNA1A, NAALAD2, GRIA4, MGARP, NRIP3, CXXC5, PRDM2, CYFIP2, PTPRF, TPRG1L, HMGCS1, SMAD5, GPR12, SECISBP2L, GPR85, RHOBTB1, MAGI1, HK1, SQLE, PAK5, A2M, KCNJ2, PRKAR1A, SESTD1, JPH4, CMSS1, ATP6AP2, ROBO2, C8orf76, LGALS3BP, CACNG3, ZEB2, FAM135A, LPL, SHANK2, ADCY2, FAIM2, GET4, NSG2, THSD7A, ATP2B4, FEZ1, ZMIZ1, CELF4, SCD, ST8SIA3, PDE4B, PCSK6, THSD7B, CMYA5, SYBU, GNAS, PTPRO, ZNF91, NEBL, ATP6AP1, CALB1, MAGED2, TLE4, TENM2, TAGLN3, FGF9, CHCHD2, CDC42EP4, BEGAIN, DMXL2, CNTNAP2, KCNK1, HLF, CDK14, PLCB4, RETREG1, KIDINS220, GPR158, BBX, NAT16, CPNE6, JCAD, GAPDH, RYR3, SFXN1, GAS6, LSAMP, NRSN1, AKR1B1, HPCAL1, GNG7, PPP2R5E, CDC42BPA, CELF1, SLC12A7, ATP6V1F, SEMA5A, SLC2A13, HSPA1A, PVALB, SLC4A8, MKRN1, HTRA1, IDS, H1-0, ZHX1, TPM3, CDK5RAP3, APBB2, LNP1, FILIP1L, JAKMIP2, AFDN, MXI1, SMPD3, DPY19L3, RASSF8, PSMD1, NTRK2, TSPAN5, PLXNA2, TIAM1, FRMPD4, SMAP1

Column: 41467_2019_12917_MOESM10_ESM.xlsx-RGC_disease_phenotype-RGC_DEG_table; 41467_2019_12917_MOESM4_ESM.xlsx-RGC_deg-Unnamed_0; 41467_2019_12917_MOESM4_ESM.xlsx-RGC_deg-gene_short_name
Caption: were expressed at a significantly higher level than the average (Fig. 5a, p-value = 1.22e-0**8**)  Supplementary Data 8
Genes (231): PLA2R1, FAT3, GOLGA8A, RAB37, SYNGR3, RAP1GAP2, ARHGEF28, ACSL1, CDC42BPA, CYRIA, SANBR, GRIA2, FSD1, ILRUN, EPB41L3, ADAM22, KIF3C, SYT2, KIFAP3, COL6A1, NMNAT2, CEP85L, ADCY8, LIFR, AHNAK2, SCN4B, ANKFY1, POGZ, RBPMS, GPR12, SACS, DPYSL4, ENTPD3, EBF1, ENTREP3, RBFOX1, SORBS1, UNC79, SREBF1, ASAP1, RAP1GAP, CFLAR, MYLIP, FAM219A, LPCAT4, PCDH9, ATP1B1, TANC1, TRPM2, NSG1, LDLR, VAMP1, ELAVL2, EMB, C6orf89, MICAL2, TMEM74B, TJP1, PNMA2, LAMA4, IQSEC3, SCN1A, ARHGEF7, NRIP3, INSIG1, RYR2, SCD, NEFL, PCNX2, NRBP2, ABHD2, MARK1, DDHD2, ZFHX4, CORO6, SLC4A4, HMGCR, MICAL3, RAB6B, PRPH, USP24, THY1, ATP8B2, RUSC1, LPIN1, SYT4, NPEPPS, DELE1, FOCAD, TRIM2, TSC22D3, GPI, ABCA10, RBFOX2, SKIC3, FAHD1, SERPINE2, SLC17A6, KCNA2, CHRNA6, CGN, GOLGA8B, ATP13A3, GOT1, PRRT2, FGF9, INA, UNC13A, JAK1, NDRG4, MFSD6, PTPN3, DYNC1I1, CACNA1B, DMAC2, PFKL, MAP1B, LRP1B, PI4KA, MAP2K4, PRUNE2, RSRP1, SYCP2, RBMS1, AACS, FAM219B, IGSF9B, MAP4K4, SCN2A, SRGAP1, GIT2, NTRK3, TNRC6A, DEPP1, MANBA, ABR, NEDD4L, STMN2, VDAC3, NEFM, ANO5, ARFGEF3, ADAM23, PLEKHA6, VPS39, SH3PXD2A, DTNA, CEP126, SCN9A, SULF2, UPP1, OGT, TRANK1, DPYSL2, CAPN1, DIP2C, UBE2O, REEP1, IRX2, PKD1, KCNC2, ANKRD36B, PAG1, CLTCL1, BCAN, SQLE, RUNDC3B, OSBPL6, TPGS2, KIAA0930, RAB15, PGAP4, HMGCS1, HSF4, PYGB, SETD5, DPP6, UCHL1, LSS, TMEM163, GAS6, CNTNAP1, SLC39A8, DNM1, KIF5A, PCNT, HYCC2, AHR, SUGP2, KCNC1, EFR3B, ATP2B3, MAGI1, TFRC, CAST, GABRB2, PAFAH1B1, ZFYVE28, APOL2, LUZP1, DDHD1, MVD, HS6ST3, ST6GAL1, PALLD, HSPA12A, UBE3A, FRY, LRFN5, NRN1, GPC1, ASAP2, DSCAM, KLC1, NAV2, PLEC, NEFH, KIF5C, LGALS8, NEIL1, ARL8B, DCDC1, CACNA1A, POU4F1, SNX9, SV2C, ATP1B3, TUBB3, RGS12, ADD2, NIPA1

Column: 41467_2019_12917_MOESM7_ESM.xlsx-Rod_over_Cone-Unnamed_0; 41467_2019_12917_MOESM7_ESM.xlsx-Rod_over_Cone-gene_short_name
Caption: to rod cells (human cone-over-rod gene list, referred to as hCOR list, Supplementary Data **5**)  Supplementary Data 5
Genes (75): KLF6, CIAO2B, DEFB119, GNAT1, DDC, RCVRN, PFKFB2, FOS, AIPL1, REEP6, MED4, PRPH, TJP2, FABP7, TUBA1A, MAP4K1, SPP1, GPR137B, PDE6G, ROM1, SH3TC2, NDUFB9, U2SURP, SARAF, ORC3, HSBP1, NRL, CNGB1, PCP4L1, ABLIM1, EEF1G, SERPINI1, FUT3, FHL1, RPL32, TRMT112, SYNE2, SLC24A1, NR2E3, SET, SAG, GABRA1, PPP1R2, EIF1, RHO, CFAP36, CNTNAP2, ACSL4, RSU1, ENO1, CNGA1, GSTP1, GET1, GNAZ, FAM161A, PHAX, RPS19BP1, PSMB3, PDE6A, PDCD4, HLA-B, RASSF2, FADS1, GPX3, CABP5, ESRRB, GNB1, PLPP2, TOP2B, BHLHE40, UNC13C, ARL4D, YPEL2, GRM6, UBE2QL1

Column: 41467_2019_12917_MOESM7_ESM.xlsx-Cone_over_Rod-Unnamed_0; 41467_2019_12917_MOESM7_ESM.xlsx-Cone_over_Rod-gene_short_name
Caption: to rod cells (human cone-over-rod gene list, referred to as hCOR list, Supplementary Data **5**)  Supplementary Data 5
Genes (197): GRK7, RNF213, RORA, OGT, THRB, GNB3, MAP6, AK3, LRRIQ1, EFHC1, PRELID2, SORL1, ZNF652, EPB41L1, FMN2, GUCA1B, RBM5, GNAI3, KANSL1L, ASB14, ABL2, AQR, PROM1, MECP2, OPN1LW, COL4A3, LRATD2, GOLGA8B, PRTG, MATN2, SNX29, GUCA1C, SNX18, EGFLAM, SEMA6D, NEDD4L, TAPT1, ARR3, GPATCH1, DDX10, CHRNA3, NBEA, MATCAP2, PDE6H, B3GNT5, DZIP3, SIK3, ANKRD27, CEP57, UBE2Q2, KIAA0825, DENND11, CNGB3, CALU, DPYSL3, STK35, CEP164, VCL, PDE8B, AHI1, KCNH6, MCF2, HIF1A, FLNB, TULP4, NOS1AP, RAI14, VPS13C, FSD1L, AKAP9, KATNIP, MYO1D, FRY, PIGS, ATP11A, EMB, GNAT2, ANTXR2, PPP4R4, PKD2, PEX5L, TIGAR, RD3, ETFDH, MPPED2, EYS, LRCH1, KIF2A, ZNF83, LBH, PDE6C, ANKRD33B, FRMD3, MAPKBP1, MYL4, RUFY3, STRADB, SAMD12, RIMS2, ZNF708, RBM41, ADGRV1, MED7, ACSL1, IKBKB, CCDC82, AMPD2, ZNF516, RGS20, RHOBTB1, SATB1, RAB17, PLAAT1, ECHDC2, MPP4, PDC, TTC14, KCNB2, SRRM4, DNAJC28, PFKFB3, DNAAF9, DST, PTAR1, RAX, LIPG, PWWP2A, FRMPD2, CCDC136, GSE1, AASS, NPTX1, MYLK, MTX3, BACE1, MCF2L, RPGRIP1, TUSC3, SLC24A4, CCDC50, CEP104, USP9Y, FBXO31, MACF1, RNF144A, SLC44A1, MSRA, RAB41, SLC24A2, AAK1, LRBA, DNAH7, HEG1, XPO4, ATXN7, PLA2G5, COL4A4, ITPR2, RABL3, KDM4C, ARGLU1, MEGF9, MAP2, CC2D2A, DARS1, SCN2A, ACTN1, UBA6, CCSER1, KCNV2, RAPGEF4, USP34, MAN1C1, DDHD1, CSRNP3, DCP2, SENP5, PUM3, SCN3A, MIER1, MFAP3L, SLC25A36, PRICKLE2, AFF1, GRB10, CFAP43, PRXL2A, SGCD, AP1S3, VLDLR, ELMO1, B3GALNT2, SEC14L5, PPARGC1A, COTL1, MLXIP, FRMD4B

Column: 41467_2019_12917_MOESM6_ESM.xlsx-Mac_over_Per-Unnamed_0; 41467_2019_12917_MOESM6_ESM.xlsx-Mac_over_Per-gene_short_name
Caption: silico combining snRNA-Seq from each region. As a result, we obtained a list of 23**4**  Supplementary Data 4
Genes (443): WSB1, SORBS2, RAB6A, ANKRD36B, PRUNE2, PAGR1, INA, PRPH, RPS9, HMGN2, SRSF10, PRPH2, HSD17B12, EPB41L2, SC5D, GPX4, SLC17A6, PSMA7, YPEL2, SOX4, AIPL1, PLEKHB1, ATP1B1, CATSPER2, ANKRD33, VEGFA, DUSP1, PFN1, N4BP2L2, ACSL3, SRSF2, MEIS2, LGALS1, LUC7L3, POU2F1, ZMYND19, CEP164, ABHD14A, CRX, RNF157, ILRUN, RPGRIP1, TUBA1A, COX4I1, SV2A, TRIM37, PSMD1, PVALB, DDB1, VASH1, EPB41L3, PSAP, VPS35, SLCO4A1, CHD7, IMPDH1, DIP2A, YWHAB, LMOD1, USP2, ABCA4, ATP6V1A, PDE6A, OTX2, GUK1, CRYAA, STMN2, CFDP1, GOLGA3, TTC39C, U2SURP, NARS1, MYH10, REEP6, U2AF1, MYO5A, MGST3, ZBTB20, H2AZ1, SNTB2, NRN1, KCNC2, REEP5, BMERB1, ATP2A2, TUT4, GGA2, FGF12, ANKRD18A, ID3, BHLHE40, MAK, DPYSL2, PRDX2, PFKFB2, MSMO1, CAPNS1, YWHAH, NEFL, SRRM3, CLIP3, UNC80, CEP170, JAK1, RTN1, BCAT1, ROM1, ULK1, IDS, CDS2, DST, FOS, TUBA1B, RDH8, ABCA7, MEF2C, PCDH15, MAPT, ASAH1, EPS8, CA2, CACNA2D4, JMJD1C, TUBB3, SLC25A3, RO60, IPO7, PSD3, CABP4, LRP2, TCEAL2, ZFHX3, DNAJC6, IFI27L2, HSPE1, DYNC1LI2, FAM161A, PTPN13, ATP6V1D, PAFAH1B1, GNAT1, PHYHIPL, NAP1L1, MARCKS, SCD5, RBBP6, SNAP91, FOXN3, UQCR10, SYT4, RTN4, RTN3, EYS, PCP2, SLC38A1, TMEM9, KDM5B, PCMT1, CISD1, SLC7A5, RIMS2, SYNE2, NIPAL3, CHGB, MEIS1, KIF5C, DMD, NDUFA13, SPOCK2, ACIN1, ANK2, RTL8C, GPR160, MTURN, BICDL1, MTCL1, ATP5MC1, KIF21A, FZD3, RGS9, UGP2, RBP3, GUCA1A, CCT6A, CD59, RASSF2, INSIG1, SNCA, EPB41L1, DHCR24, RPGR, RCVRN, HSP90AB1, STAC2, R3HCC1, ZNF875, NAP1L3, GNB1, VDAC1, SLC24A2, EPAS1, DNAJA1, SSB, KCTD7, TANC1, NEFM, GOT1, ACOT7, NCOR1, PJA2, ANO2, PCBP4, THY1, ESRRG, ADGRV1, PCBP2, ARHGAP32, VSNL1, EEF2, MAP7D2, PROM1, PFKM, TXN, SRRM2, NTM, NKTR, H1-2, TUBB, DYNLT3, TMSB10, BHLHE41, ATP6AP2, EIF4G3, LARP1, CABP5, CCT4, FABP3, SEC11C, CROCC, ARMC9, DDIT4, YWHAG, PRXL2A, RP1, IFITM3, DDC, SCD, RDH12, TFRC, COX6C, MAP4, JARID2, OSBP2, ARIH2, TAGLN3, PCP4, JUNB, GLG1, AFF4, MAP9, GNAS, HSPA8, ANKRD26, SCN1A, CYFIP2, AMD1, NDUFAB1, AHI1, NFE2L1, PDE6G, SAG, SHTN1, HMGN1, RHOT2, ERO1B, MDH1, KIF3C, PDC, SAMD7, DYNC1H1, SLC24A1, TSC22D3, EFR3B, NEFH, ADIPOR1, SCML1, PNMA2, TRIM2, HES1, FDFT1, UNC119, ARL13B, SCG3, ARL4D, RAD54B, SETD5, ATP5MG, SPTBN5, SH3GL2, PDE6B, BTG2, YTHDC1, MGARP, OAZ2, SNX10, PXN, STMN3, DDAH1, GNG3, BIN1, SH3TC2, TMED2, MLLT11, SPARCL1, SULT4A1, HILPDA, ANKRD36, OPA1, WNK2, PREPL, PCP4L1, SNAP25, EIF4A2, TJP2, PPP3R1, ITGB1BP1, CCT7, RAD50, SLC26A2, MAP1LC3B, MAP6, PRCD, NSG1, PSMC5, APC, CCNL1, BMPR2, TRIB2, DNM1L, LGALSL, BEX3, AKNA, SH3BGRL2, RAC1, PCDH9, APP, TOMM7, DCTN1, PODXL, SYT11, TSPAN7, LBH, OLFM1, NDRG4, AARS1, KCNMA1, TGOLN2, PPEF2, ANXA2, SH3BGRL3, BAZ2B, PIN1, RAB6B, FEZ1, ZYG11B, UCHL1, RTBDN, CAPN7, CASZ1, PTP4A3, PRNP, SLC22A17, GPX3, DNER, HSPA12A, ATP6V1C1, ATP6V1G2, CEP112, HMGCS1, CDHR1, NEDD4L, IGF1R, CISD2, DYNC2I1, EEF1D, CALM2, HINT1, DZIP3, DSTN, PRDX5, SLC38A3, MAP1B, KDR, PHC3, NR2E3, NEBL, CANX, SLC2A1, SNCG, KIFAP3, SOD1, CTSB, MRFAP1L1, CYP51A1, TUBB2A, UBB, EPRS1, SCG5, SQLE, SRPK2, LRTM1, CDC42BPA, KLC1, RBM5, RBM33, RABAC1, COX14, MAP1A, SPTAN1, NRCAM, AHNAK2, PAX6, SORL1, SCAND1, NCKAP1, USP34, GUCY1B1, ZFHX4, NPTN, CALM1, BASP1, CRYAB, ARGLU1, RNF213, INTU, FAIM2, AKAP12, CNGB1, RRP1B, CLTC, ARHGEF9, NRL, GET1
